Paper: PMC7547373 (part 3 of 3)
Gene lists read by software from the paper's tables and supplementary files (Rummagene). Names were converted to human gene symbols, whatever the organism studied; row order is not kept.

Column: mmc3.xlsx-T-2-Unnamed_13
Caption: Multimedia component 3Network analysis based lung-specific multi-omics data
Genes (110): FADD MAPK14 PIK3CA TAB2 BRAF MYD88 MAPK1 DDX3X SMAD4 BID TGFBR1 IRAK4 SMAD3 CREBBP RELA TLR2 TLR4 MMP9 RIGI MAPK10 CCNA1 NFATC4 JAK2 AKT1 JUN CDK2 CASP3 TIRAP STAT6 TYK2 TAB1 HRAS MYC MAPK13 IKBKB EP300 TNF DDB2 E2F3 PRKCG BCL2 TBK1 TLR3 SRC CASP8 ARAF MAP3K7 IRF3 FOS CCNA2 YWHAB MAPK11 GRB2 CREB3L2 DDB1 STAT5B NFKB1 SOS1 TICAM1 MAVS PTK2B SMAD2 IRAK1 STAT5A MAP2K1 RB1 JAK1 MAPK9 TGFB3 TGFB2 NFKBIA MAPK3 IL6 TGFBR2 IRF7 EGR2 CHUK RAF1 STAT1 ATF4 CREB1 BAD TGFB1 FAS CDKN1A STAT3 TRAF6 STAT2 CREB3L1 TP53 E2F2 PIK3R1 CXCL8 CCNE1 JAK3 TRAF3 YWHAZ HSPG2 PRKCA PIK3R3 YWHAQ FASLG PCNA MAPK8 E2F1 BAX MAP3K1 MAP2K6 ATF2 PRKCB

Column: mmc3.xlsx-T-2-Unnamed_14
Caption: Multimedia component 3Network analysis based lung-specific multi-omics data
Genes (133): IL1R1 CHEK1 MAP3K1 LTBR E2F3 VDAC2 ATF2 PTEN RANBP1 CRTC3 CCNE1 CREB3L2 ADCY7 CCNB2 TGFB1 TGFBR1 JUN BUB3 MAPK1 CANX CCNA2 CCNA1 CREBBP TCF3 DLG1 FOS ZFP36 MAD2L1 KAT5 MYC SMAD4 PPP3R2 PRKACB ANAPC4 NFKBIA E2F2 ATM PIK3R3 CDC27 SRF IL6 ANAPC10 MAPK10 MSX2 NFKB1 MAPK8 CDKN2A ANAPC2 CREB3L1 TLN2 HLA-C RELA ANAPC5 ESPL1 PPP3CC BCL2L1 CDC23 TP53 EP300 STAT5B MAP3K3 SLC25A6 CCND3 HLA-DQA2 HRAS SPI1 AKT1 TGFB2 RANBP3 EGR2 TERT SMAD2 KAT2A JAK3 TNF IL2RG XPO1 PIK3R1 TGFBR2 CREB1 ITGB2 CDK2 BUB1B PRKACA TNFRSF1A BAX CCND2 HLA-B CHUK CD3E VAC14 NFYB TGFB3 PIK3CA MAPK3 NFKB2 CD4 CCND1 ICAM1 XIAP E2F1 ATF4 B2M MAP2K1 SMAD3 CDC16 ETS1 RB1 VDAC1 RAN CDC20 STAT5A TLN1 NFATC4 IKBKB KAT2B CDKN2B IL2RB CDK4 RELB SLC25A5 LCK NRP1 CDKN1A JAK1 ETS2 ANAPC7 MAPK9 TBP SLC2A1 ANAPC11 FOSL1 CALR

Column: mmc3.xlsx-T-2-Unnamed_15
Caption: Multimedia component 3Network analysis based lung-specific multi-omics data
Genes (135): PRKCI VPS35 EPN1 IST1 AP2A1 RAB7A SNX4 CBLB RAB10 DAB2 TGFBR2 SNX1 SMURF1 CLTA PLD2 HLA-B EPS15L1 UBB PIP5K1C WAS ARPC4 EPN2 ARF6 ARRB2 RNF103-CHMP3 TGFBR1 SMAP2 ARRB1 RAB8A SNX5 NEDD4 HSPA6 TSG101 WASHC3 WASL HRAS FOLR1 RAB11A AP2A2 PDCD6IP SH3GLB2 ARFGAP1 AP2B1 AMPH RAB35 CLTCL1 VPS26A RAB5C PLD1 VPS37B RAB5B VPS26B AGAP2 TFRC HSPA1B SMAD2 USP8 GRK5 ARF3 AP2M1 GBF1 HSPA1L CCR5 ARFGAP3 STAM2 CAV1 CHMP3 RHOA ARPC3 DNAJC6 ARPC2 MDM2 RABEP1 HGS SNX2 ARPC5L ARAP1 CAV3 RAB11FIP2 CDC42 VPS28 DNM2 RAB5A EPS15 GIT2 SPG21 IL2RB GRK2 NEDD4L CXCR1 SMAD3 TRAF6 PARD3 IL2RG SH3GL1 SH3GL3 CAPZB CBL EHD1 CLTC PRKCZ LDLR HLA-C BIN1 IGF1R HSPA1A ARPC1B SRC HSPA2 VPS37D VPS37C EGFR STAM KIF5B HSPA8 SH3GL2 VPS36 ASAP2 SNX6 CAPZA1 KIF5A IGF2R SH3KBP1 VTA1 CAV2 CLTB SH3GLB1 ZFYVE9 LDLRAP1 DNM1 ITCH SMURF2 PML CXCR4 KIF5C

Column: mmc3.xlsx-T-2-Unnamed_16
Caption: Multimedia component 3Network analysis based lung-specific multi-omics data
Genes (89): OAS3 CCND1 ADAR TYK2 IRF9 FASLG IL6 TLR7 TP73 CD3E STAT5B CLEC4M MSN CBLB NFKBIA TLR4 IL2RB RIGI CDK2 NFKB1 CCNE1 CCND2 RACK1 FAS HSPA8 HSPA1B BCL2 HSPA6 IRAK1 PIK3R3 CCND3 IKBKB TNFAIP3 TRAF6 FADD CD209 CSNK2A1 MAPK9 CDK4 NFKBIB CSNK2A3 STAT2 MAPK10 BID CDKN1B JAK1 MX1 CASP3 BAX STAT5A CSNK2A2 TRADD CASP8 RELA BAD OAS2 AKT1 JUN PIK3R1 CHUK TP53 IRF7 OAS1 BCL2L1 STAT1 HSPA2 IL2RG TRAF3 IRAK4 MAVS BAK1 PIK3CA HSPA1A CDK6 CSNK2B STAT3 MYD88 EIF2S1 TBK1 IFNAR2 JAK3 MAP3K7 HSPA1L GSK3B FOS IRF3 TLR2 TAB2 MAPK8

Column: mmc3.xlsx-T-2-Unnamed_17
Caption: Multimedia component 3Network analysis based lung-specific multi-omics data
Genes (88): XIAP ELOC KLHL13 CUL2 ANAPC11 UBE2D2 UBE2C ELOB SIAH1 UBE2Z CUL1 SMURF2 PRKN BIRC2 UBE2E2 NEDD4L UBE2D1 MID1 UBE2K CDC23 FBXW11 KEAP1 TRIM32 SMURF1 HUWE1 UBE2D4 UBE2I BIRC3 CUL7 MDM2 AIRE UBE2M CUL4B UBA1 SOCS1 CBL DDB1 ANAPC4 PIAS1 ANAPC10 FANCL CDC34 SYVN1 UBE2O COP1 ANAPC7 STUB1 BRCA1 SKP2 RBX1 PML RNF7 CDC27 SKP1 UBE2D3 VHL UBE2N UBR5 UBE2S ERCC8 PRPF19 PIAS4 UBE2U TRAF6 FZR1 UBE3A TRIM37 FBXW7 CUL5 BIRC6 MAP3K1 ANAPC2 SOCS3 ITCH HERC3 CBLB UBE2L3 DDB2 NEDD4 PIAS2 CUL4A CDC20 UBE2L6 BTRC CDC16 CUL3 ANAPC5 UBE2H

Column: mmc3.xlsx-P_T-Unnamed_5
Caption: Multimedia component 3Network analysis based lung-specific multi-omics data
Genes (384): ABCE1 APOA2 SGTA DERL1 YWHAE FBLN1 TAP1 HLA-DRA RAD23A SCARB2 NUP133 TNFRSF1A ATF7 RB1 DYRK1A SYNCRIP MAP3K5 BANF1 ITGB1 BECN1 ZMYND11 SEH1L PSMB8 CRTC3 CLEC4M GRB2 TP53 VAPB RCC1 BICD1 RAB6A FDPS CCDC86 COPB1 PSMB3 SRC HTR2A UBR5 PCNA NUP93 NUP58 PML TAF4 APOBEC3C NUP153 ABI1 GADD45GIP1 TFRC CENPA SND1 KRT19 PSMB4 EP300 EIF4A1 ZC3H7B IL16 NEDD4L UBE2I BTRC KRT8 NFKBIA EFNB2 NUP37 IPO5 KDR KAT5 KPNA2 MAP3K7 KPNA3 SHC1 PPIA PDZD8 LMBRD1 AP3M1 WAPL STAT2 TP73 SLC1A5 COPS6 CARM1 SPEN STAT1 DYNC1I2 LTBR STING1 OGT CAMLG TBK1 EXOC1 CADM1 SATB1 CD46 ITSN1 PDCL3 CENPU PSMB7 EIF4G1 PSMB1 SP100 WWP1 NUP54 NUP160 PDCD6IP IPO7 ACKR3 CCR3 PSMB6 ABI2 NFX1 NUP210 RANBP2 ITGA2 HLA-A LDLR IKBKE NUP214 KARS1 FKBP8 WASF2 CR2 ITGB3 MDM2 MAPK3 CCNA2 SLC25A4 KPNA4 BUB1 BRD2 HLA-DRB1 KCTD5 CPSF4 TPR AZI2 POLR2E VDAC1 AAAS HCFC1 CLDN1 USP7 FLT3 RACK1 CXCR4 CUL1 H2AX EPHA2 ATP6V0C RBCK1 CCNT2 ICAM1 AMBP TNPO1 BRD4 HLA-C SP110 CUL5 RSAD2 OGA ITCH CCR2 NUP155 CREB3 ERCC3 TBP RANBP1 IVNS1ABP CD4 MSH6 APOBEC3G CBX5 RCOR1 SMARCB1 DYNLT1 GBF1 PSMC3 CXADR UBE3A RAD50 CASP8 KLC1 TOP1 E4F1 FBXL2 KRT18 HPX SRPK1 CREBBP MICB TRIM28 TSC2 BAX MMP1 LAMP1 IRF7 CDK13 CAV1 CD93 ACOT8 NUP88 SUV39H1 UBXN1 SET CLEC4G IL2RB CXCL12 SNW1 CUL2 ATP6V1H CUL7 ITGB6 BIN1 SNAPIN CRTC2 PAAF1 RIPK1 RBL1 PSMB10 IFIH1 SCARB1 GTF2E1 UBN1 TAF5 CALCOCO2 SIRT1 HNRNPA1 NUP188 CEBPA PSMB9 NUP107 CFH NUP50 CCL1 RAE1 PACS1 UPF1 RBM15 SIVA1 IFIT1 KAT2B SUMO1 POLA1 CD209 DYNLL1 FMR1 CDC25C PDGFRA PAK2 SLC25A5 RTN3 F11R CD247 EIF4A2 PARD6A ELOC IRAK1 HSPD1 C1QBP YWHAB MAVS EPS15 TRIM23 PSMA3 NLRX1 RNF216 VIM DAG1 ITSN2 EFNB3 MRC1 CTBP2 AP1M1 PSIP1 IRF3 SELPLG TNFRSF14 IKBKG FADD HSPA8 CD86 TRAM1 IKBKB PACS2 ITGAV GPS2 RXRA NCAM1 TRIM5 NEDD4 NUP98 KPNA1 ISG15 NUP62 CTBP1 PIK3R1 NUP43 MAPK1 PSMA7 NCKAP1 DDB1 PILRA NUP42 SP1 XPO1 HCK RBM15B WWP2 ZYX CRTC1 DDX3X FBXW7 PLCG1 SYK RELA ITGB5 PSMB5 NFE2L2 TRIM25 SUPT6H NLRP1 LYN CREB1 GTF2B CTNNB1 AXL IDE EIF4H IK RIGI IL2RG EIF2AK2 PSMA4 LCK SCRIB WDR48 IL6ST CFLAR EIF4E TBKBP1 TSG101 SLC25A6 UBR4 DYNC1LI1 NPM1 CD81 DHX58 DLG1 RBX1 SF3B2 PRMT6 GFI1 KAT2A GAS6 RTRAF BNIP3 KPNB1 ITGA5 POM121 RAB11FIP4 ERCC2 HNRNPK BNIP3L NXF1 NECTIN4 ANPEP STAT3 TAF1 HLA-B NECTIN2 PVR MRE11 CCR5 RAN PSMB2 TANK TBC1D20 RPSA TLN1 NUP205 FYN ATF7IP DAXX RHOA CCNT1 CUL4A DCAF1

Column: mmc3.xlsx-P_T-Unnamed_6
Caption: Multimedia component 3Network analysis based lung-specific multi-omics data
Genes (439): ERCC2 SRPK1 MAP2K7 HIPK3 PAK1 CDK11A RAC1 KIT WNK4 EPHA8 CDK1 LYN PRKACA CDK2 TRPM6 GMFB MAPK11 PDPK1 MAPK6 SRC CTBP1 MYO3A CDK13 DCLK3 SMAD2 RPS6KA2 TAOK1 CDK7 PRKCG NUAK1 MET TNIK MLKL RIOK1 PDK4 FGR STK3 MAPKAPK2 CSNK1G3 PAK2 DGUOK MYOD1 ATM KDR AKT2 CDK20 BLK ULK1 NEK3 ILF3 CDK17 MAST2 PRKDC CSNK1G2 CSNK1D CDK12 DDR2 MAPK13 LATS1 MAP2K6 STK16 PINK1 TGFBR1 ROS1 CPNE3 STK4 BRAF CALCA MAP4K4 RPS6KA5 PTK2 APP TTN IGFBP3 MAP3K8 LCK CCNT1 TTBK2 MEX3B CAMK1G PLK1 CDK16 MAPK10 IRAK3 STK25 PRKRA TLK2 DYRK1B CCL8 PLK3 CDK3 CDK8 COPS8 CDC42BPG MYLK2 RET DSTYK WNK1 NPRL2 PIK3C3 SGK1 RSRC1 PRKAB1 PRKCQ CAB39 PPP4R1 BCKDK HIPK2 ERBB3 CDK14 KSR1 IRAK1 FLT4 COPS2 STK39 CCNC PDK1 STRADB MARK3 BMP2K LAMA1 STK38 RPS6KB1 STK35 CAMK1 FES IRAK2 FGFR3 MARK4 CCNB1 TEK MAP3K12 AURKA DYRK3 MAP2K5 TRIM24 MMD CCL11 MAP2K4 PDGFRB CAMK2D CDK15 SMG1 PRKG1 RPS6KB2 ROCK1 BMX TGFBR2 OBSCN STK36 ERBB4 ARAF PRKD3 PTK2B MAPK1 STK24 CDC7 MAP3K2 BMPR1A CDC42 CCNK ADCK1 GRK5 PBK CHUK FGFR2 PTK6 MAP4K2 LMTK2 CLK2 MAP3K4 TSSK6 CHEK2 ELP1 NTRK3 MAP2K2 TEX14 NEK6 TRPM7 EIF2AK1 TEC CSK CDK18 FASTKD5 MAP3K11 PKN2 JAK1 RPS6KA1 PAN3 RNASEL EPHB1 KALRN VRK1 AURKB JAK2 IKBKE CLK1 CSNK1A1 EIF2AK2 YES1 ROCK2 ABL2 GSK3A RHO RPS6KC1 ATP23 RIPK1 PRKD1 CDC42BPB CCNH HUS1 CSNK2A2 MKNK2 CFL1 PIM1 CCND1 RYK NUAK2 PHKG2 FAM20C BUB1B TRIB3 MATK GAS6 TTK RIOK2 CCNT2 EPHB2 ALK PDGFB TBK1 SRPK3 INSRR ACVR2A LIMK1 MAPKAPK3 SRPK2 MAP3K10 ACVR1B MAPK7 MKNK1 SYK MAP3K13 PRKAG2 MAP3K1 CSNK1E TP53RK PELI1 PRKCD PAK3 BIRC5 GLYCTK STK11 CDK5 IGF1R PDK2 BMPR1B BRD4 PRKACG PRKCI MERTK MAP4K3 MAST1 PRP4K TRIM28 AXL PRKAA1 TNK1 GAK NEK9 MARK2 MTOR ZAP70 NLK CCL2 FLT3 BCR PKMYT1 FASTKD4 PAK6 CLK3 MAST3 AAK1 GSK3B MARK1 LMTK1 CIT EPHA1 BIRC6 MNAT1 CDK9 ERN1 MAPK3 ITK PIK3R1 ULK2 AKAP13 GRK2 FLT1 EIF2AK3 CTSG EPHA7 CAMK2A PIK3CG TAF1 CASK FER TRIB1 WNT5A COQ8B PDGFRA OXSR1 STK40 CAMK2G MST1R CREB1 DDR1 TGFB2 PRKAB2 EPHA2 MAML1 CAMKK2 HIPK1 RPS6KA6 ROR1 SIK3 PIK3CA LATS2 PSKH1 JAK3 PPP3CB TYK2 NTRK1 PRKCE PAK5 CCNE1 NEK7 PRKCA HASPIN MAPK9 FGFR1 NEK2 RAF1 MAPKAPK5 MELK MAP3K3 MAPK8 IRAK4 NEK11 RUNX3 EPHB4 CDK19 SMAD5 MAP3K5 UHMK1 MAPK14 AURKC ADAM10 CDK6 VRK3 RPS6KA3 ACVR1C CDC42BPA PRKACB LRRK1 RIPK2 TESK1 WEE1 SIK1 TLK1 HCST ACVR2B HCK DYRK2 SMAD1 HIPK4 EGFR NRBP1 CILK1 ACVRL1 TRIO RARA EEF2K FGFR4 FYN ERG PHKB DMPK BMPR2 LRRK2 BUB1 MAP4K1 MAST4 IKBKB CSF1R INSR ACVR1 PAK4 PLK4 DAPK1 PRKD2 PICK1 HSF1 BTK MAP3K6 RIPK3 ILK CSNK2A1 TNK2 TIE1 MAP3K7 PELI2 ABL1 RIOK3 EPHB3 PIK3R4 CHEK1 MAP2K1 ERBB2 PRKCB PRKAA2 SQSTM1 AKT1 WNK2 CDK4 SGK3 SCYL1 TGFB1 DYRK1A PLK2 CAMK1D MAPK4 PRKAR1B SIK2 PKN1 MAP4K5 CDK10 CDC25B PRKCZ

Column: mmc3.xlsx-P_T-Unnamed_7
Caption: Multimedia component 3Network analysis based lung-specific multi-omics data
Genes (227): GPKOW ZNF638 SRSF5 DHX15 GEMIN4 SUPT6H CIRSR SRSF11 SF1 RSRC1 LSM1 GEMIN6 RBMX SRPK2 ARB2A RBM10 CD2BP2 SNRPA SRRM1 TARDBP GEMIN2 RNPS1 PPIL1 HNRNPM PRPF38B PRPF38A SRSF6 SF3B2 RALY EFTUD2 MBNL2 SRSF2 PABPC1 CELF1 WDR83 ZCCHC8 PHF5A PRPF8 THOC6 PRPF19 RBM38 SRSF3 SF3A3 USP49 SNRPD3 SRSF9 NCBP1 BCAS2 ZC3H13 CDK13 RBM25 MFAP1 SON SRPK1 HNRNPK SNRPD2 C1QBP SUGP1 KHDC4 HNRNPA2B1 PNN SUGP2 TXNL4B U2AF2 PTBP2 LSM4 PLRG1 USP39 HNRNPF SNRPB2 SART1 RBFOX2 THOC1 SNRPD1 HNRNPR LUC7L3 SF3A2 ZCRB1 CWC22 PRPF39 DHX38 PPP2R1A FMR1 HNRNPH3 ZNF830 RRP1B LGALS3 HNRNPH1 ACIN1 SFPQ SF3B1 SNRPF SRSF7 HNRNPA3 VIRMA CDC5L PUF60 SF3B3 HNRNPA1L2 THOC3 WBP4 DDX23 BUD31 SNRPN PPIL3 LSM5 SNRPE SLU7 THOC5 NAA38 RBM39 HSPA8 SART3 PTBP1 MAGOH CRNKL1 DDX5 LSM3 WBP11 IVNS1ABP AAR2 YBX1 SMNDC1 PRPF6 RBMY1A1 SNRNP40 RBM5 USB1 SCAF11 PRPF31 PPP4R2 SYNCRIP CTNNBL1 ZRANB2 U2AF1 MBNL1 SAP18 THOC7 AKAP17A MAGOHB SNRPA1 ECD MPHOSPH10 PQBP1 HNRNPC PPIG SMN1 CCAR2 JMJD6 IK YTHDC1 NCBP2 PRPF4 TRA2B DHX8 PPIH WTAP TXNL4A SMU1 RBM15B AQR THRAP3 LSM2 DHX16 RBM4B RP9 SNRNP27 SNRPG HABP4 U2AF1L4 ZMAT2 DHX9 SNU13 PPARGC1A HNRNPA1 KHSRP ZPR1 DDX20 RBFOX1 SRSF1 SNRNP48 SNRPB SNW1 DCPS SF3B4 DDX17 WT1 RBM28 SNRNP200 RNPC3 RBM8A SF3A1 AKAP8L RBM17 GEMIN5 SREK1 DDX46 DDX39B RBMXL1 EIF4A3 STRAP NONO PRPF3 SNRNP70 MTREX PPP1R8 PRP4K PPP2CA IWS1 NOL3 SRSF10 TTF2 CDK12 CASC3 TRA2A DDX47 QKI ZNF326 HNRNPU PRPF40A SRRM2 PTBP3 LSM7 THOC2 PDCD7 SRSF4 CELF3

Column: mmc3.xlsx-P_T-Unnamed_8
Caption: Multimedia component 3Network analysis based lung-specific multi-omics data
Genes (273): NUDT21 SRPK2 RBM23 CWC22 SRPK1 U2AF1L4 AKAP8L CELF1 TSEN54 USP49 ZCRB1 GEMIN5 HNRNPU LSM2 PRPF4 SUPT6H THOC5 CPSF2 THOC6 ACIN1 ZFP36L1 CDK12 PRKACA CPSF7 RBM38 PTBP1 RBM5 HNRNPA2B1 HNRNPR APOBEC1 SRSF10 WBP11 SART3 RBM17 ADAR SRSF4 LSM5 STRAP PAPOLA SF3A2 PRPF3 QKI LGALS3 CLP1 SMN1 NONO LSM4 SF3B3 SF3A1 SF3B2 AAR2 CPSF6 RBMY1A1 RBBP6 SRRM1 GEMIN6 CPSF3 SF3B1 GPKOW TXNL4A SRSF7 PLRG1 SF1 THRAP3 HSF1 PRPF8 RBFOX2 KHDRBS1 HNRNPM DHX38 THOC2 NCBP1 FASTKD5 SNW1 CRNKL1 SNRNP40 ALKBH5 EIF4A3 TXNL4B SNRPF RSRC1 YBX1 SUGP1 SUGP2 SNRNP48 CELF3 SNRNP200 KHDRBS3 DDX17 TENT2 SMU1 PPP1R8 CDK13 HNRNPH1 DDX23 LUC7L3 MAGOHB SON U2AF1 CELF2 ARB2A TTF2 YTHDC1 USP39 HNRNPF SRSF9 AQR PABPN1 FIP1L1 SF3B4 AKAP17A PRPF39 DCPS SNRNP27 RRP1B PRP4K SRSF5 PPARGC1A PRPF38A ERN1 DHX9 PTBP2 ELAVL4 DDX47 DHX15 LSM11 PCF11 TSEN2 SNRPG PPIH KHDRBS2 SNRPE ZRANB2 PAN3 RBM15B WTAP RBM25 HABP4 RNASEL U2AF2 PNPT1 PPIL3 DDX46 SLU7 SRSF3 SLBP PRPF31 RBM39 NOL3 SCAF11 MTPAP NCBP2 JMJD6 SRSF11 CASC3 MFAP1 BUD31 SYNCRIP PTBP3 SF3A3 ZMAT2 LSM1 MBNL1 PRPF19 DHX8 RAMAC SNRPB2 SNRPD3 SNU13 PPIL1 SNRPD2 SNRNP70 DDX20 LSM7 PRPF6 AURKAIP1 ZNF830 GEMIN4 PUF60 PQBP1 RNPS1 CTNNBL1 WDR33 SNRPB ECD HNRNPK PRPF38B IWS1 HNRNPA1L2 SMNDC1 WDR83 HNRNPH3 SART1 ZC3H13 PRPF40A RBM28 CCAR2 PAN2 HNRNPA3 SRSF6 RBM26 NAA38 RBFOX1 PPP4R2 BCAS2 NCBP3 IK RBMXL1 VIRMA SNRPD1 RBM10 PDE12 SFPQ ZNF326 TRA2B TARDBP XRN2 CDC5L SRSF1 CIRSR ZCCHC8 PHRF1 TUT1 RALY DHX16 FMR1 GEMIN2 SNRPA THOC1 RNMT TRA2A PDCD11 CD2BP2 HNRNPA1 SREK1 RBM4B PABPC1 HNRNPL C1QBP APOBEC4 PAPOLG GRSF1 DDX1 WBP4 AICDA HSPA8 CPSF4 LSM3 PHF5A RNPC3 SAP18 MAGOH RBMX MBNL2 THOC3 CPSF1 KHDC4 PNN MTREX HNRNPC EFTUD2 RBM8A ZPR1 HNRNPA0 SRSF2 DDX39B DDX5 KHSRP TENT4A THOC7 SNRPA1 CSTF3 SRRM2

Column: mmc3.xlsx-P_T-Unnamed_9
Caption: Multimedia component 3Network analysis based lung-specific multi-omics data
Genes (185): PLRG1 SNRPD1 SNRNP70 SNRNP200 CPSF3 SRSF7 LSM7 PCBP1 SRRT NCBP2 EIF4A3 HNRNPA1 HNRNPL PRPF19 SLU7 PPIL3 HSPA8 POLR2D HNRNPUL1 DDX42 ZCRB1 HNRNPF SRSF4 PQBP1 RBM17 DDX23 POLR2J CWC22 SF3B2 MAGOHB SRSF10 MTREX CSTF3 RNPS1 HNRNPM SMNDC1 SNRPN SRRM2 SNRPE DDX5 USP49 YTHDC1 SF3B3 SNRPF HNRNPH2 CD2BP2 LSM3 PPIH HNRNPH3 SRSF3 PRPF3 CHERP CPSF4 RBMX USP39 HNRNPD U2AF2 SRSF6 NAA38 SNRNP40 SF3A2 ZCCHC8 DHX40 CPSF1 NUDT21 HNRNPC CPSF2 SNRNP48 PDCD7 SNRPB CCAR1 PCBP2 HNRNPA2B1 HNRNPA0 FUS TXNL4B DHX16 TRA2B SART3 PNN CWC27 SNRPD2 SNRPA1 SNW1 HNRNPR PUF60 RSRC1 PHF5A GPKOW POLR2F RBPMS U2AF1L4 WDR33 SART1 SRRM1 SNU13 RALY BCAS2 AQR SRSF9 PRP4K SRSF2 DHX15 POLR2C UPF3B CLP1 PABPN1 RNPC3 YBX1 RBMX2 CPSF7 DHX8 SNRPA SYNCRIP U2AF1 PRCC DHX38 HNRNPH1 SNRPG SF3A3 WDR83 NCBP1 GEMIN6 GTF2F2 LSM2 PTBP1 GEMIN5 SRSF1 POLR2E SF3A1 WBP4 ZMAT2 SNRPB2 ELAVL1 SF3B4 SF3B1 PCF11 POLR2A MAGOH CRNKL1 HNRNPK SRSF5 FIP1L1 SRSF11 SNRNP27 RBM41 PABPC1 EFTUD2 WBP11 DNAJC8 PRPF38A HNRNPA3 LSM4 SMU1 LSM5 DDX46 RBM8A HNRNPU GTF2F1 DDX39B PPIL1 CASC3 PRPF31 SNRPD3 POLR2B IK PRPF40A SNRPC SUGP1 DHX9 PAPOLA PRPF8 TXNL4A PRPF6 SF1 PRPF4 POLR2H MFAP1 RBM5 HTATSF1 CTNNBL1 CDC5L BUD31 TRA2A POLR2G

Column: mmc3.xlsx-P_T-Unnamed_10
Caption: Multimedia component 3Network analysis based lung-specific multi-omics data
Genes (138): LRP5 LRP1 ARR3 SORT1 ANK2 BECN1 RUBCN HEATR5A AP2A1 EPS15 UNC119 FCHO2 CDC42 SNX2 LRP2 PICALM LDLRAP1 PACSIN2 AAK1 SH3GL1 AMPH MICALL1 DAB2 ITSN2 FNBP1 SNX5 WIPF1 LRP3 MSR1 NME1 ARRB2 ASGR2 DPYSL2 ASGR1 SH3KBP1 DBNL SYP LDLR EPN2 USP20 MRC1 MYO6 USP33 ATP6V1H HRAS LRRK2 RHOQ RAB22A TOM1 NECAP1 APLP1 FNBP1L EHD1 MIB1 TNK2 DGKD WAS HEATR5B BCL2L1 NECAP2 PACSIN1 RABGEF1 PSTPIP1 CD209 RALBP1 FCHO1 SH3GL3 FKBP15 RIN2 EPN1 SH3GL2 AP2S1 CYTH2 TRIP10 TFRC EHD2 RABEP1 HOOK2 CLINT1 DNM2 RABGAP1L TSC2 CLEC4M INPPL1 SNX9 WASF2 ABL1 RAB1A CUBN ITSN1 ANKFY1 SGIP1 OPHN1 CTTN PIP5K1C RAB5A EPS15L1 RIN1 HIP1R RAB7A AP2B1 ZFYVE9 CSNK1G2 SH3BP4 GHR STEAP2 EEA1 AP2A2 C9orf72 GAPVD1 VLDLR AP2M1 CAV3 SNX33 DENND1C SNX10 CSNK1G3 RABEP2 PIK3CG CLEC9A SYNJ1 ESYT2 RUFY1 BIN1 APP PIK3C3 DNM1 STON2 CSNK1E MYO1E WASL CLTA DNM1L HIP1 SORL1 PACSIN3 PIK3C2A ARRB1

Column: mmc3.xlsx-P_T-Unnamed_13
Caption: Multimedia component 3Network analysis based lung-specific multi-omics data
Genes (130): NHLRC1 UBE2D1 MAP3K1 PIAS4 ANAPC4 ERCC8 UBE2S PIAS2 UBE2N ANAPC11 ANAPC10 XIAP UBE2F PRKN UBA1 WWP2 TRAF6 PIAS3 CBL UBE2L6 TRIP12 UBE2D2 COP1 PPIL2 CUL4A ANAPC5 PIAS1 BIRC6 UBE4B UBE2J1 UBE3C CDC23 CUL5 CDC34 DET1 UBOX5 UBE2A SYVN1 UBE2Q2 PRPF19 BIRC2 FBXO2 UBE2I RBX1 WWP1 SIAH1 DDB1 MDM2 CUL4B UBA2 UBE2O CDC26 ANAPC1 HERC1 KLHL9 CUL7 FBXW7 RCHY1 CBLC UBE2J2 VHL FBXW11 UBA7 NEDD4L SKP1 UBE3A UBE2D3 UBE2E2 UBE2D4 BIRC3 AIRE UBE4A CBLB UBE2K UBE2M SOCS1 BTRC FBXW8 MGRN1 TRIM37 MID1 CDC20 DDB2 ANAPC13 SMURF1 CUL1 FZR1 UBE2E1 UBR5 UBE2NL KEAP1 HERC2 HERC3 UBE2B CUL2 ELOC UBE2H UBE2R2 SOCS3 UBE2U STUB1 SAE1 ELOB UBA3 PML UBE2W UBE2C BIRC7 CDC27 TRIM32 UBE2L3 CDC16 BRCA1 HUWE1 RNF7 ITCH FBXO4 ANAPC2 UBE2G1 NEDD4 UBE2E3 UBA6 CUL3 UBE2G2 UBE2Z HERC4 SMURF2 SKP2 ANAPC7 KLHL13

Column: mmc3.xlsx-P_T-Unnamed_14
Caption: Multimedia component 3Network analysis based lung-specific multi-omics data
Genes (199): ARRB1 SH3KBP1 SMAD2 SH3GLB1 AP2B1 FGFR2 VPS4A IST1 HLA-C EEA1 VPS4B TGFBR1 KIF5B CHMP4A DNM2 RAB4A HSPA8 RAB11FIP4 ZFYVE16 IQSEC1 HLA-A RAB11A RAB11FIP1 RNF41 CAPZB CAPZA2 EHD2 CBLB RAB31 STAM ARFGEF1 RAB5A SMURF1 ASAP2 HSPA6 PDGFRA CHMP2B DAB2 ARF5 ARPC1A SH3GL1 USP8 EPN1 STAMBP RAB5C PRKCI CLTC FOLR1 CHMP1A ZFYVE9 GIT1 SNX5 ARPC5L PRKCZ TRAF6 SNF8 SNX2 IL2RB DNM1 AP2M1 HGS RAB11B CHMP3 RAB11FIP2 SMURF2 CBL CLTA CDC42 PLD2 CYTH1 NEDD4 NEDD4L AGAP1 CAV1 AP2A2 SNX3 ARF1 PIP5KL1 GBF1 ARFGEF2 CAPZA1 IGF1R AMPH ARAP1 ITCH ARPC4 PARD3 EPS15 EHD1 EPS15L1 PIP5K1B SMAP2 HSPA2 SNX4 WWP1 SH3GL2 ARFGAP3 ARPC3 PSD4 HRAS RAB8A ASAP1 EGFR FGFR4 SMAD3 RUFY1 CAV2 VTA1 LDLR SNX6 CCR5 PARD6A VPS29 GIT2 CXCR2 ARPC2 CYTH2 VPS36 VPS25 TGFBR2 RHOA GRK5 CXCR1 WASHC5 RAB5B IL2RA ARFGAP1 CAV3 VPS37B WIPF1 KIF5A VPS26A CHMP2A VPS35 RAB35 ARF6 HLA-B PDCD6IP PML VPS37C FGFR3 PIP5K1C CHMP4C TFRC RABEP1 TSG101 CHMP6 STAM2 PLD1 ARPC1B MDM2 RAB22A VPS37D RAB11FIP3 VPS37A EHD4 CHMP1B WASL ACAP1 WAS IL2RG UBB HSPA1A IQSEC2 VPS28 ZFYVE27 RAB10 CHMP5 EPN2 RAB7A IGF2R AP2S1 AP2A1 CLTCL1 RAB11FIP5 ARF3 WASHC4 DNAJC6 CLTB SPG21 ARRB2 SH3GLB2 SRC GRK2 HSPA1L SNX1 PARD6G CBLC LDLRAP1 SH3GL3 KIF5C RBSN WASHC3 BIN1 ARPC5 SPART CHMP4B MVB12A CXCR4

Column: mmc3.xlsx-P_T-Unnamed_15
Caption: Multimedia component 3Network analysis based lung-specific multi-omics data
Genes (140): HSPG2 ATP6AP1 MAPK13 NFATC2 STAT2 CDKN1A JAK3 CCNE1 IRF3 PIK3R2 PIK3R1 TLR4 IKBKG TICAM1 MAPK11 HRAS ATF4 CASP10 TRAF6 IFNA7 FOS CCNA1 MAP2K4 CREB3L4 MAPK3 BCL2 E2F1 TLR3 KRAS TP53 IFIH1 STAT1 STAT4 JAK2 TGFB2 SOS1 ELK1 JUN CASP8 PRKCA MAP2K6 IRAK1 MAP2K7 CASP12 FAS IL6 STAT5B RIGI IFNA2 TNF JAK1 NFATC1 MYC MAPK1 CCNA2 SMAD2 MAPK10 MAP3K1 NFKB1 AKT2 ATF2 MYD88 MAP3K7 IKBKB CREB1 SMAD4 VDAC3 SOS2 TAB1 SRC MAVS IKBKE TLR2 PRKCG IRAK4 MMP9 NFATC4 RB1 MAPK14 TGFB1 CXCL8 IFNAR1 CREB3 RAF1 PRKCB IFNA14 BID EP300 IFNA1 PIK3R3 CDK2 MAP2K2 BAX NRAS EGR2 BRAF BAD RELA YWHAZ TRAF3 APAF1 TGFBR1 DDB2 CREBBP TBK1 YWHAQ AKT1 TGFBR2 GRB2 PCNA MAP2K1 STAT3 IRF7 FADD DDB1 TYK2 DDX3X E2F3 CASP9 SMAD3 STAT5A ARAF MAPK8 CREB3L2 CYCS BIRC5 PIK3CA FASLG YWHAB IFNB1 E2F2 NFKBIA TAB2 TGFB3 PTK2B MAPK9 TIRAP CASP3 STAT6 CHUK

Column: mmc3.xlsx-P_T-Unnamed_16
Caption: Multimedia component 3Network analysis based lung-specific multi-omics data
Genes (178): PPP3R2 PRKACG CRTC3 CREB1 HLA-DPB1 HLA-C CDC20 SMAD3 MAPK8 MSX2 CHEK2 IL1R2 RANBP3 CCNE1 POLB FOS HLA-A JAK1 IL1R1 E2F1 EP300 TGFB2 MAPK10 RELA PRKACB CCND2 KRAS XPO1 BUB3 KAT2B ANAPC1 SMAD2 CD3G IL2 TGFB1 ICAM1 CHUK JUN MAPK3 CDKN1A NFATC2 CHEK1 MAP2K1 RELB SLC25A5 TBP PIK3CA HLA-B CDC23 CDKN2A IKBKG FDPS PRKACA MAP2K4 ATR VDAC2 CRTC1 DLG1 SLC25A4 NFKBIA ANAPC5 EGR2 ATM NFKB1 CDC16 TBPL1 RB1 CRTC2 PPP3CA CDK4 HLA-DRB5 AKT2 CREB3L2 MAD1L1 CDC26 TNFRSF1A HLA-DRB1 TNF IL2RG B2M NFKB2 LTBR NFATC1 E2F2 CCNA2 PIK3R2 PIK3R1 BAX ESPL1 ANAPC10 MAPK9 PPP3CC HLA-DQA2 ANAPC7 IL6 VDAC1 PIK3R3 ELK1 RAN IKBKB TCF3 MAP2K2 TGFBR1 TP53 NFYB GPS2 CREB3 CCNB2 HRAS TRRAP BUB1B TERT CDK2 NFATC4 JAK3 MAP3K1 SPI1 CREBBP ITGB2 SRF LCK ANAPC2 CALR EGR1 CDC27 ETS2 ADCY7 VDAC3 MAD2L1 STAT5A PTTG1 STAT5B ELK4 ZFP36 IL2RB PPP3R1 KAT2A CDKN2B CCND1 NRAS ANAPC4 XIAP TLN2 IL2RA SLC25A6 RANBP1 E2F3 CCNA1 KAT5 TGFBR2 ANAPC11 PTEN CD4 MAPK1 ETS1 SMAD4 CSF2 AKT1 TGFB3 PPP3CB BCL2L1 CANX ATF2 MYC CD3E FOSL1 MAP3K3 CREB3L4 SLC2A1 ATF4 CD3D TLN1 HLA-DRA ADCY6 LTA CCND3 CD40 CDKN2C
